Paper: PMC6797748
Source: Rummagene, which extracts columns of genes from supplementary tables. Genes are given as human symbols even where the study used another organism, and not in the table's order.

Column: 41598_2019_Article_51521.nxml--Gene_symbol
Caption: FG-C and FG-WSWB groups and highly correlated with histological phenotypes related to myopathy (Table **4**)  Set of candidate biomarkers of severe breast muscle myopathies identified based on combinations of genes that were differentially expressed between FG-WSWB and FG-C muscles and the WGCNA analyses as well as QTL mapping for WSARNT2EYA2PTGS1CADM1SLIT3PDLIM1GPR162TBC1D19COL6A2HIF1ANLRWD1NAV3LOC421935ADORA1LOC107051073ATP8B1C9H21ORF2Located in a QTL region for WSMYH15COL6A3FN1MYH1EMYH1F
Genes (22): TUBAL3, FN1, MTPN, TNNT1, RUNX1, APTX, VDAC1, FKBP10, AKR1D1, DNAAF6, ENPP2, SPP1, KCNK2, MYH15, FBLN1, RGCC, CCDC180, DUSP5, OLFML3, GOLGB1, CTHRC1, TNFAIP6

Column: 41598_2019_Article_51521.nxml--Gene_Symbol
Genes (17): ADORA1, FN1, NAV3, LRWD1, TBC1D19, COL6A2, COL6A3, PTGS1, HIF1AN, CADM1, SLIT3, MYH15, ARNT2, GPR162, ATP8B1, PDLIM1, EYA2
